Paper: PMC3789107
Gene lists read by software from the paper's tables and supplementary files (Rummagene). Names were converted to human gene symbols, whatever the organism studied; row order is not kept.

Column: ol-06-03-0648.nxml--Site
Genes (6): ERCC1 ERCC2 GSTM1 GSTP1 GSTT1 MTHFR
